Paper: PMC4132723
Gene lists read by software from the paper's tables and supplementary files (Rummagene). Names were converted to human gene symbols, whatever the organism studied; row order is not kept.

Column: supp_gku601_nar-00694-d-2014-File008.pdf-3-Unnamed_1
Caption: SUPPLEMENTARY DATA
Genes (26): AHNAK, AP2B1, BCLAF1, CSTF3, FUBP1, FUS, HNRNPA1, HNRNPA2B1, HNRNPA3, HNRNPH1, HNRNPU, HNRNPUL1, ILF3, MTREX, PABPC1, PRPF19, SERBP1, SF3A1, SF3B2, SF3B3, SFPQ, SMU1, SPTAN1, SYNCRIP, TAF15, THRAP3

Column: supp_gku601_nar-00694-d-2014-File008.pdf-4-CDC40
Caption: SUPPLEMENTARY DATA
Genes (10): CCNK, MYL12A, PPP1R9B, RPA1, SF3A2, SF3B4, SF3B5, SF3B6, TCERG1, VCP
